Paper: PMC12290895
Gene lists read by software from the paper's tables and supplementary files (Rummagene). Names were converted to human gene symbols, whatever the organism studied; row order is not kept.

Column: Table1.docx-0-Gene
Genes (122): BCAT1, BCOR, BRAF, BRCA1, BRCA2, CDK4, CDK6, CDKN2A, CDKN2B, CHEK2, CHRNA1, CHRNA10, CHRNA2, CHRNA3, CHRNA4, CHRNA5, CHRNA6, CHRNA7, CHRNA9, CHRNB1, CHRNB2, CHRNB3, CHRNB4, CHRND, CHRNE, CIC, CTNNB1, DAXX, DDX3X, EGFR, FAT1, FGFR1, FGFR3, FUBP1, GABRA1, GABRA2, GABRA3, GABRA4, GABRA5, GABRA6, GABRB1, GABRB2, GABRB3, GABRD, GABRE, GABRG1, GABRG2, GABRG3, GABRP, GABRQ, GABRR1, GABRR2, GABRR3, GNAQ, GNAS, GRIA1, GRIA2, GRIA3, GRIA4, GRIK1, GRIK2, GRIK4, GRIK5, GRIN1, GRIN2A, GRIN2B, GRIN3A, GRIN3B, GRM1, GRM2, GRM3, GRM4, GRM5, GRM6, GRM7, GRM8, H3-3A, H3C2, H3C3, HRAS, KDR, KIT, KLF4, KRAS, MDM4, MEN1, MET, MLH1, MSH2, MSH6, MYC, MYCN, NF1, NF2, NOTCH1, NRAS, PDGFRA, PIK3CA, PIK3R1, PLCG1, PMS2, PPM1D, PTCH1, PTEN, PTPN11, RB1, RELA, RGPD3, SETD2, SLC1A2, SLC1A3, SLC7A11, SMARCB1, SMARCE1, SMO, TERT, TP53, TRAF7, TSC1, TSC2, USP8, YAP1

Column: Table2.docx-0-Gene
Genes (24): ATRX, CHRNA1, CHRNA7, CHRND, GABRA1, GABRA2, GABRA5, GABRA6, GABRB1, GRIA4, GRIK1, GRIK4, GRIK5, GRIN1, GRIN2A, GRIN2C, GRIN3A, GRIN3B, GRM3, GRM5, GRM6, GRM7, IDH1, SLC7A11
